Source: Rummagene, which extracts columns of genes from supplementary tables. Genes are given as human symbols even where the study used another organism, and not in the table's order.

Genes (10): INS TTR C3 CRP TNF ALB MPO CXCL8 TLR4 IL6
Column: GHFBB-14-S118.nxml--Gene
Caption: 2. The central nodes (hubs) of the analyzed network are identified and tabulated in **Table 2**  Hub nodes of the assessed network. BC and CC refer to betweenness centrality and closeness centrality respectively. The queried DEGs are boldedIL6ALBTNFCRPINSMPOC3CXCL8TTRTLR4

Paper: PMC8817756
